Gene lists read by software from the paper's tables and supplementary files (Rummagene). Names were converted to human gene symbols, whatever the organism studied; row order is not kept.

Genes (19): IL2, EGF, MMP13, MMP9, IL5, IL7, CCL5, MMP3, IL3, MMP1, MMP7, IL22, IL17F, MMP10, IL4, IL17A, MMP12, IL13, VEGFA
Column: cc9-2-e0144-s001.docx-0-Analyte

Paper: PMC7314329
